Source: Rummagene, which extracts columns of genes from supplementary tables. Genes are given as human symbols even where the study used another organism, and not in the table's order.

Genes (5): AKT1, BCL2, CCND1, ESR1, HIF1A
Column: fchem-13-1607067.nxml-TABLE_2-Gene_symbol; fchem-13-1607067.nxml-TABLE_3-Targets

Genes (7): AKT1, BCL2, CCND1, ESR1, HIF1A, IL6, TP53
Column: Table1.xlsx-results4-gene

Paper: PMC12183632
